Paper: PMC11853758
Gene lists read by software from the paper's tables and supplementary files (Rummagene). Names were converted to human gene symbols, whatever the organism studied; row order is not kept.

Column: children-12-00210.nxml-Table_2-Proteins_Symbol
Genes (16): CCL11 CCL19 CCL20 CCL25 CCL3 CD5 CD6 CD8A CXCL6 CXCL9 IL12B IL17C LTA NTF3 TNF TNFRSF9
